Paper: PMC10960012
Gene lists read by software from the paper's tables and supplementary files (Rummagene). Names were converted to human gene symbols, whatever the organism studied; row order is not kept.

Column: 41467_2024_46763_MOESM6_ESM.xlsx-FIGURE_3F-Unnamed_1; 41467_2024_46763_MOESM6_ESM.xlsx-FIGURE_3F-Unnamed_7; 41467_2024_46763_MOESM6_ESM.xlsx-FIGURE_5C-Unnamed_2; 41467_2024_46763_MOESM6_ESM.xlsx-FIGURE_5C-Unnamed_8
Genes (7): ACACA, ASS1, CPT1A, G6PD, HK1, IDH2, PRDX2

Column: 41467_2024_46763_MOESM6_ESM.xlsx-FIGURE_5D-FOLD_CHANGE_MFI
Genes (5): CR2, FCER2, ITGAM, ITGAX, TBX21
